Paper: PMC9880450
Source: Rummagene, which extracts columns of genes from supplementary tables. Genes are given as human symbols even where the study used another organism, and not in the table's order.

Column: fgene-13-1070783.nxml--Name
Caption: We also found other genes with essential functions in this region (**Table 3**)  Genes overlapping with the four segments within the introgressed regionPCDH15MBL2DKK1PRKG1CSTF2T
Genes (5): CSTF2T, DKK1, MBL2, PCDH15, PRKG1
